Source: Rummagene, which extracts columns of genes from supplementary tables. Genes are given as human symbols even where the study used another organism, and not in the table's order.

Genes (8): DNMT1 EYA4 GPX3 MTHFR PAX1 SLC22A3 SOX1 ZNF582
Column: fgene-13-1087479.nxml--Name
Caption: (Lin et al., 2020; Wang H et al., 2021). The details are shown in **Table 1**  Biomarkers of abnormal DNA methylation in esophageal carcinomap16E-cadherinDNMT1MTHFRGPX3EYA4PAX1SOX1ZNF582SLC22A3Polι

Paper: PMC9871503
